Paper: PMC13365368
Source: Rummagene, which extracts columns of genes from supplementary tables. Genes are given as human symbols even where the study used another organism, and not in the table's order.

Column: GBB-25-e70062-s002.xlsx-S10-Unnamed_1
Genes (665): A4GNT, ABCB9, ABHD14B, ABI3, ABR, ACP2, ACSBG1, ACTR1A, ADAM29, ADAMTS7, AKR1D1, ALAS1, ALOX12, AMBRA1, AMIGO3, AMOTL2, AMT, ANKRD34C, ANKRD9, AOX1, APEH, AQP10, ARFGAP2, ARHGAP1, ARHGAP31, ARIH2, ARL14EP, ARL3, ARL6IP4, ARMC1, ARMH1, ARMH3, ARTN, AS3MT, ATG13, ATP11B, ATP5F1C, ATP5MC1, ATP5MGL, ATP5MJ, ATP5MK, ATP6V0A2, ATP6V0B, ATP8B2, AXIN2, B2M, B3GNT4, B4GALNT2, B4GALT2, BAG5, BBOX1, BBX, BCAP29, BCL7A, BDNF, BHLHE22, BMP6, BOLL, BORCS7, BRCA2, BSN, BZW1, C10orf95, C14orf180, C1QTNF4, C1orf116, C1orf210, C1orf74, C2orf69, C3orf18, C3orf62, C4BPA, C4BPB, CACNA2D2, CALCOCO2, CALHM1, CALHM2, CALHM3, CAMK1G, CAMKV, CASP10, CATSPER2, CCDC134, CCDC24, CCDC25, CCDC32, CCDC34, CCDC39, CCDC62, CCDC71, CCDC92, CCNDBP1, CD34, CD46, CD47, CD55, CDAN1, CDHR4, CDK2AP1, CDK5RAP3, CELF1, CENPM, CFAP141, CFAP57, CFAP61, CHLSN, CHRM2, CHRM4, CHRNA2, CHRNA3, CHRNA5, CHRNB4, CHST1, CHST12, CIB2, CIMIP7, CIP2A, CISH, CKAP5, CKB, CKMT1A, CKMT1B, CLDN18, CLIP1, CLK1, CLU, CNNM2, COA8, COG5, CR1L, CRABP1, CREB3L1, CREB3L2, CREB3L4, CRELD1, CRK, CRNKL1, CRTC2, CRY2, CRYZ, CSDC2, CSMD3, CST2, CST9, CST9L, CSTPP1, CTDSPL2, CTSH, CUEDC2, CYB561D2, CYFIP2, CYP17A1, CYP2D6, CYP7B1, DAG1, DALRD3, DCAF1, DDB2, DDX55, DECR1, DENND4B, DENR, DESI1, DGKI, DGKZ, DIABLO, DLX3, DLX4, DNAH1, DNAJA4, DNAJC19, DNAJC2, DOCK3, DPH2, DUS4L, DZIP3, EBNA1BP2, EDN2, EFCAB10, EIF2B1, EIF3B, EIF3D, EIF3J, EIF5, ELFN1, ELL3, ELOVL3, ELP3, EMB, ENC1, EPB42, EPHB1, EPHX2, ERICH3, ERMAP, ESCO2, F2, FAM114A2, FAM117A, FAM180A, FAM180B, FAXDC2, FBXL15, FES, FGF10, FOXA2, FOXG1, FOXP2, FPGT, FPGT-TNNI3K, FRMD5, FRY, FTCDNL1, FURIN, FXR1, G0S2, GATA3, GATAD2B, GBF1, GEMIN5, GLRA1, GLRA3, GLYCTK, GMPPB, GNA12, GNAI2, GNAT1, GNGT2, GOLM2, GPER1, GPM6A, GPR85, GPX1, GRIA1, GRM2, GTF2H3, HARBI1, HAUS2, HAX1, HCAR1, HCAR2, HCAR3, HCN1, HDDC3, HEMK1, HHLA2, HIGD2A, HIP1R, HMG20A, HMGCS1, HOXB13, HOXB2, HPGD, HPS6, HSD11B1, HSPD1, HSPE1, HSPE1-MOB4, HYAL1, HYAL2, HYAL3, HYI, HYKK, HYPK, IDH3A, IFRD2, IFT57, IHO1, IL20RB, ILF2, IMPDH2, INA, INKA1, INPP4B, INPP5K, INSM1, INTS1, INTS3, IP6K1, IP6K2, IPO13, IQCE, IQCF1, IQCF2, IQCF3, IQCF5, IQCF6, IREB2, IRF6, ISG20L2, ITGA3, ITIH2, JTB, KAT7, KBTBD4, KCNA4, KCNV1, KCTD18, KDM2B, KDM4A, KIF18A, KIF26A, KIF2C, KIN, KLC1, KLHDC8B, KMT2E, KMT5A, KNTC1, LAMB1, LAMB2, LAMB3, LARGE2, LCMT2, LDB1, LHFPL3, LHX8, LIN7C, LRP4, LRRC17, LRRC43, LRRC53, LRRC57, LRRIQ3, LSAMP, LSMEM1, LSMEM2, LTAP1, MAD1L1, MADD, MAFK, MAN2A2, MANF, MAP1A, MAPDA, MAPK8IP1, MAPKAPK3, MARK3, MAST2, MDFIC, MDK, MED8, MEI1, MET, METTL15, METTL25B, MFAP1, MFAP3, MLXIP, MNT, MOB4, MON1A, MORF4L1, MPHOSPH9, MRM2, MRPL22, MRPL24, MRPS30, MSL2, MST1, MST1R, MTCH2, MTFR1, MTPN, MTRFR, MUC15, MYBPC3, MYH15, MYL9, MYO1C, N4BP2L1, N4BP2L2, NAA20, NAALADL1, NAGA, NAPEPLD, NCK1, NCKIPSD, NDUFA6, NDUFAF3, NDUFS3, NEGR1, NEURL1, NFAM1, NFKB2, NGFR, NICN1, NIF3L1, NKX2-2, NKX2-4, NMUR2, NNT, NOLC1, NPM3, NPR1, NPRL2, NR1H3, NT5C2, NT5DC2, NUDT1, NUGGC, NUP210L, NXPH3, NYAP1, OGA, OGFOD2, ORAI1, ORC5, OTOL1, P4HTM, PACRG, PACSIN3, PAFAH1B1, PAIP1, PATL2, PAX1, PBK, PBXIP1, PCCB, PCGF6, PDCD1, PDCD11, PDIA3, PDZD7, PEAK1, PEX5L, PF4V1, PFKFB2, PGLYRP3, PGLYRP4, PHB1, PHETA2, PHF21A, PHF5A, PHOSPHO1, PITPNA, PITPNM2, PITX3, PLA2G4D, PLA2G4E, PLCL1, PLK3, PLXDC1, PLXNA2, PMM1, PMPCB, PMVK, PNOC, PNPO, POC1A, POLDIP3, POLR3H, PPIL3, PPIP5K1, PPM1M, PPP1R13B, PPP1R3A, PPP2R3A, PPRC1, PRAC1, PRDM8, PRKCQ, PRKD1, PRKN, PRPF8, PRR15L, PSD, PSMA4, PSMB4, PSMC2, PSMC3, PSMG3, PTGER3, PTK2B, PTN, PTPMT1, PTPRF, PUS7, PYGO2, QKI, QRICH1, RAB13, RAB6B, RAD54L2, RALGAPA2, RASSF1, RBM15B, RBM5, RBM6, RCCD1, RD3L, RFC3, RFLNA, RHOA, RILP, RILPL1, RILPL2, RIN2, RINT1, RNF123, RNF145, RNF220, RPEL1, RPL29, RPS27, RPUSD2, RRP7A, RSRC2, RTN4RL1, RYK, S100A1, S100A12, S100A13, S100A14, S100A16, S100A2, S100A4, S100A5, S100A6, S100A7A, S100A8, S100A9, SAMTOR, SBNO1, SCARA3, SCARA5, SCARF1, SCP2D1, SEC23B, SEMA3F, SERF2, SERHL2, SERINC4, SFMBT2, SFXN2, SFXN3, SGCD, SGO2, SH2D7, SH3BGRL2, SH3PXD2A, SI, SKIC8, SLC13A4, SLC26A5, SLC27A3, SLC35B1, SLC35C1, SLC35G2, SLC39A1, SLC39A13, SLC40A1, SLC43A2, SLC68A1, SLC6A9, SMARCAL1, SMDT1, SMIM30, SNAPIN, SNRNP35, SNU13, SNX8, SOX2, SPAM1, SPATS2L, SPCS3, SPI1, SPOCD1, SPOP, SPTBN5, SREBF2, SRPK2, SSTR4, ST3GAL3, STAB1, STAG1, STARD9, STMP1, STRA8, STRC, SUFU, SVBP, SYBU, SYPL1, SZT2, TAF3, TAF5, TBC1D2B, TCF20, TCTA, TCTN2, TDRD9, TEF, TES, TEX264, TFEC, TGM5, TGM7, THBD, TIE1, TIMD4, TLR9, TMED2, TMED3, TMEM115, TMEM125, TMEM168, TMEM179, TMEM184A, TMEM53, TMEM62, TNFAIP2, TNFRSF13C, TNNI3K, TP53BP1, TPM3, TRAF3IP3, TRAIP, TRARG1, TRIM35, TRIM69, TRIM8, TRMT61A, TTBK2, TTC14, TTLL6, TUBGCP4, TUSC2, TWF2, TYW3, TYW5, UBA7, UBAP2L, UBE2Q1, UBE2Z, UBR1, UNC45A, USP13, USP19, USP4, UTP25, VEGFC, VPS33A, VPS37B, WBP1L, WBP2NL, WDR6, WDR76, WDR91, XRCC3, XRCC6, XRN2, YOD1, YWHAE, ZAR1L, ZCCHC8, ZFYVE21, ZMYND10, ZNF408, ZNF581, ZNF652, ZNF664, ZNF691, ZRANB2, ZSCAN29

Column: GBB-25-e70062-s002.xlsx-S10-Unnamed_8
Genes (666): A4GNT, ABCB9, ABHD14B, ABI3, ABR, ACP2, ACSBG1, ACTR1A, ADAM29, ADAMTS7, AKR1D1, ALAS1, ALOX12, AMBRA1, AMIGO3, AMOTL2, AMT, ANKRD34C, ANKRD9, AOX1, APEH, AQP10, ARFGAP2, ARHGAP1, ARHGAP31, ARIH2, ARL14EP, ARL3, ARL6IP4, ARMC1, ARMH1, ARMH3, ARTN, AS3MT, ATG13, ATP11B, ATP5F1C, ATP5MC1, ATP5MGL, ATP5MJ, ATP5MK, ATP6V0A2, ATP6V0B, ATP8B2, AXIN2, B2M, B3GNT4, B4GALNT2, B4GALT2, BAG5, BBOX1, BBX, BCAP29, BCL7A, BDNF, BHLHE22, BMP6, BOLL, BORCS7, BRCA2, BSN, BZW1, C10orf95, C14orf180, C1QTNF4, C1orf116, C1orf210, C1orf74, C2orf69, C3orf18, C3orf62, C4BPA, C4BPB, CACNA2D2, CALCOCO2, CALHM1, CALHM2, CALHM3, CAMK1G, CAMKV, CASP10, CATSPER2, CCDC134, CCDC24, CCDC25, CCDC32, CCDC34, CCDC39, CCDC62, CCDC71, CCDC92, CCNDBP1, CD34, CD46, CD47, CD55, CDAN1, CDHR4, CDK2AP1, CDK5RAP3, CELF1, CENPM, CFAP141, CFAP57, CFAP61, CHLSN, CHRM2, CHRM4, CHRNA2, CHRNA3, CHRNA5, CHRNB4, CHST1, CHST12, CIB2, CIMIP7, CIP2A, CISH, CKAP5, CKB, CKMT1A, CKMT1B, CLDN18, CLIP1, CLK1, CLU, CNNM2, COA8, COG5, CR1L, CRABP1, CREB3L1, CREB3L2, CREB3L4, CRELD1, CRK, CRNKL1, CRTC2, CRY2, CRYZ, CSDC2, CSMD3, CST2, CST9, CST9L, CSTPP1, CTDSPL2, CTSH, CUEDC2, CYB561D2, CYFIP2, CYP17A1, CYP2D6, CYP7B1, DAG1, DALRD3, DCAF1, DDB2, DDX55, DECR1, DENND4B, DENR, DESI1, DGKI, DGKZ, DIABLO, DLX3, DLX4, DNAH1, DNAJA4, DNAJC19, DNAJC2, DOCK3, DPH2, DUS4L, DZIP3, EBNA1BP2, EDN2, EFCAB10, EIF2B1, EIF3B, EIF3D, EIF3J, EIF5, ELFN1, ELL3, ELOVL3, ELP3, EMB, ENC1, EPB42, EPHB1, EPHX2, ERICH3, ERMAP, ESCO2, F2, FAM114A2, FAM117A, FAM180A, FAM180B, FAXDC2, FBXL15, FES, FGF10, FNDC3A, FOXA2, FOXG1, FOXP2, FPGT, FPGT-TNNI3K, FRMD5, FRY, FTCDNL1, FURIN, FXR1, G0S2, GATA3, GATAD2B, GBF1, GEMIN5, GLRA1, GLRA3, GLYCTK, GMPPB, GNA12, GNAI2, GNAT1, GNGT2, GOLM2, GPER1, GPM6A, GPR85, GPX1, GRIA1, GRM2, GTF2H3, HARBI1, HAUS2, HAX1, HCAR1, HCAR2, HCAR3, HCN1, HDDC3, HEMK1, HHLA2, HIGD2A, HIP1R, HMG20A, HMGCS1, HOXB13, HOXB2, HPGD, HPS6, HSD11B1, HSPD1, HSPE1, HSPE1-MOB4, HYAL1, HYAL2, HYAL3, HYI, HYKK, HYPK, IDH3A, IFRD2, IFT57, IHO1, IL20RB, ILF2, IMPDH2, INA, INKA1, INPP4B, INPP5K, INSM1, INTS1, INTS3, IP6K1, IP6K2, IPO13, IQCE, IQCF1, IQCF2, IQCF3, IQCF5, IQCF6, IREB2, IRF6, ISG20L2, ITGA3, ITIH2, JTB, KAT7, KBTBD4, KCNA4, KCNV1, KCTD18, KDM2B, KDM4A, KIF18A, KIF26A, KIF2C, KIN, KLC1, KLHDC8B, KMT2E, KMT5A, KNTC1, LAMB1, LAMB2, LAMB3, LARGE2, LCMT2, LDB1, LHFPL3, LHX8, LIN7C, LRP4, LRRC17, LRRC43, LRRC53, LRRC57, LRRIQ3, LSAMP, LSMEM1, LSMEM2, LTAP1, MAD1L1, MADD, MAFK, MAN2A2, MANF, MAP1A, MAPDA, MAPK8IP1, MAPKAPK3, MARK3, MAST2, MDFIC, MDK, MED8, MEI1, MET, METTL15, METTL25B, MFAP1, MFAP3, MLXIP, MNT, MOB4, MON1A, MORF4L1, MPHOSPH9, MRM2, MRPL22, MRPL24, MRPS30, MSL2, MST1, MST1R, MTCH2, MTFR1, MTPN, MTRFR, MUC15, MYBPC3, MYH15, MYL9, MYO1C, N4BP2L1, N4BP2L2, NAA20, NAALADL1, NAGA, NAPEPLD, NCK1, NCKIPSD, NDUFA6, NDUFAF3, NDUFS3, NEGR1, NEURL1, NFAM1, NFKB2, NGFR, NICN1, NIF3L1, NKX2-2, NKX2-4, NMUR2, NNT, NOLC1, NPM3, NPR1, NPRL2, NR1H3, NT5C2, NT5DC2, NUDT1, NUGGC, NUP210L, NXPH3, NYAP1, OGA, OGFOD2, ORAI1, ORC5, OTOL1, P4HTM, PACRG, PACSIN3, PAFAH1B1, PAIP1, PATL2, PAX1, PBK, PBXIP1, PCCB, PCGF6, PDCD1, PDCD11, PDIA3, PDZD7, PEAK1, PEX5L, PF4V1, PFKFB2, PGLYRP3, PGLYRP4, PHB1, PHETA2, PHF21A, PHF5A, PHOSPHO1, PITPNA, PITPNM2, PITX3, PLA2G4D, PLA2G4E, PLCL1, PLK3, PLXDC1, PLXNA2, PMM1, PMPCB, PMVK, PNOC, PNPO, POC1A, POLDIP3, POLR3H, PPIL3, PPIP5K1, PPM1M, PPP1R13B, PPP1R3A, PPP2R3A, PPRC1, PRAC1, PRDM8, PRKCQ, PRKD1, PRKN, PRPF8, PRR15L, PSD, PSMA4, PSMB4, PSMC2, PSMC3, PSMG3, PTGER3, PTK2B, PTN, PTPMT1, PTPRF, PUS7, PYGO2, QKI, QRICH1, RAB13, RAB6B, RAD54L2, RALGAPA2, RASSF1, RBM15B, RBM5, RBM6, RCCD1, RD3L, RFC3, RFLNA, RHOA, RILP, RILPL1, RILPL2, RIN2, RINT1, RNF123, RNF145, RNF220, RPEL1, RPL29, RPS27, RPUSD2, RRP7A, RSRC2, RTN4RL1, RYK, S100A1, S100A12, S100A13, S100A14, S100A16, S100A2, S100A4, S100A5, S100A6, S100A7A, S100A8, S100A9, SAMTOR, SBNO1, SCARA3, SCARA5, SCARF1, SCP2D1, SEC23B, SEMA3F, SERF2, SERHL2, SERINC4, SFMBT2, SFXN2, SFXN3, SGCD, SGO2, SH2D7, SH3BGRL2, SH3PXD2A, SI, SKIC8, SLC13A4, SLC26A5, SLC27A3, SLC35B1, SLC35C1, SLC35G2, SLC39A1, SLC39A13, SLC40A1, SLC43A2, SLC68A1, SLC6A9, SMARCAL1, SMDT1, SMIM30, SNAPIN, SNRNP35, SNU13, SNX8, SOX2, SPAM1, SPATS2L, SPCS3, SPI1, SPOCD1, SPOP, SPTBN5, SREBF2, SRPK2, SSTR4, ST3GAL3, STAB1, STAG1, STARD9, STMP1, STRA8, STRC, SUFU, SVBP, SYBU, SYPL1, SZT2, TAF3, TAF5, TBC1D2B, TCF20, TCTA, TCTN2, TDRD9, TEF, TES, TEX264, TFEC, TGM5, TGM7, THBD, TIE1, TIMD4, TLR9, TMED2, TMED3, TMEM115, TMEM125, TMEM168, TMEM179, TMEM184A, TMEM53, TMEM62, TNFAIP2, TNFRSF13C, TNNI3K, TP53BP1, TPM3, TRAF3IP3, TRAIP, TRARG1, TRIM35, TRIM69, TRIM8, TRMT61A, TTBK2, TTC14, TTLL6, TUBGCP4, TUSC2, TWF2, TYW3, TYW5, UBA7, UBAP2L, UBE2Q1, UBE2Z, UBR1, UNC45A, USP13, USP19, USP4, UTP25, VEGFC, VPS33A, VPS37B, WBP1L, WBP2NL, WDR6, WDR76, WDR91, XRCC3, XRCC6, XRN2, YOD1, YWHAE, ZAR1L, ZCCHC8, ZFYVE21, ZMYND10, ZNF408, ZNF581, ZNF652, ZNF664, ZNF691, ZRANB2, ZSCAN29
